Gene lists read by software from the paper's tables and supplementary files (Rummagene). Names were converted to human gene symbols, whatever the organism studied; row order is not kept.

Genes (145): ABCG2 ABL2 ACSS2 ACVR2A ACVR2B AHR AK4 AKT2 APP ATG4B BRD4 BRDT CA5B CAPN1 CD47 CD55 CDK12 CDK9 CLCN2 COIL CREBBP CSNK1E CSNK1G2 CSNK2A1 CYP1B1 CYP26B1 CYP51A1 DDB1 DDHD1 DDIT3 DDR2 DHRS9 DLG4 DOT1L EGFR ENO2 EPB41 EPHA1 EPHA2 ERRFI1 ESRRG ETV1 ETV5 FAM178B FDFT1 FGFR1OP2 FKBP4 FLCN FOXO3 FRK GNL3 HDAC4 HDAC5 HLA-G HMGCR HRH1 HTR1D IFNLR1 IGF1R IGF2BP2 IL4R INPP1 JAK3 KCNG1 KCNN1 KDM4D KMT2A KRAS LAMB2 LIF LOXL2 LPIN1 MAP2K2 MAPK13 MARCKS MEN1 MERTK MINK1 MKNK2 MTF1 MVK MYCN MYLK NAMPT NEDD4L NF1 NFE2L2 NOTCH1 NOTCH3 NPC1 NPR2 P2RY11 PAK3 PDCD4 PDGFA PDPK1 PIK3C2A PIK3C2G PKN2 PLEKHA6 POLG POLI PPOX PREP PRKAA2 PRKACA PRRC2A PTEN PTPRM RICTOR RIPK2 RNPEPL1 RORA RPS6KA5 RPS6KA6 RRM2B SCD SDC1 SENP2 SETD4 SH2B1 SLC16A5 SLC29A2 SLC31A1 SLC7A11 SMAD2 SP1 SPOPL SQLE STK11 SV2A TBL1XR1 TNFRSF10B TNFRSF1B TNKS TNRC6A TRIB3 TRPC1 TRPV3 TSPYL1 UNC13D VEGFA VEGFB XYLT2 YES1
Column: j_jib-2023-0011_suppl_003.xlsx-M1-Gene
Caption: Supplementary Material Details  Click here for additional data file

Genes (29): AKR7A2 ATP1B1 BCR CDK2 CEP68 CHEK2 CHPT1 CYP2J2 DNMT1 E2F1 FANCA FZD5 GCLM GHR IMPDH2 LAMA1 MAP3K20 MSH6 NR2F2 NRP1 NSD2 POLD1 POLE PPAT PTPN1 RPS6KA4 RTKN2 RXRA TNK2
Column: j_jib-2023-0011_suppl_003.xlsx-M10-Gene
Caption: Supplementary Material Details  Click here for additional data file

Genes (23): APOBEC3F ATP1A1 ATP2A1 CAPN10 CASP1 CD200 CDK18 CES2 COL1A1 DYRK2 EIF2AK2 GCLC ISG15 MST1R OASL PIK3CD PML SAMHD1 SGK1 SPR STAT1 TRIM5 ZBTB22
Column: j_jib-2023-0011_suppl_003.xlsx-M11-Gene
Caption: Supplementary Material Details  Click here for additional data file

Genes (17): BAK1 CACNB3 CCR1 COL4A2 CSNK1D FGD4 MAP2K4 MAP3K11 MAPK7 NPEPL1 NR1H2 PLAUR RAPGEF3 RBL2 RPS6KA1 STX4 TBK1
Column: j_jib-2023-0011_suppl_003.xlsx-M12-Gene
Caption: Supplementary Material Details  Click here for additional data file

Genes (16): ASNS BRD2 CHD1 CSNK1A1 CSNK1G3 EIF4EBP1 FZD7 GSK3B LEPR MGA OCRL PAK1 RAPGEF4 SETD2 SMO TENT4A
Column: j_jib-2023-0011_suppl_003.xlsx-M13-Gene
Caption: Supplementary Material Details  Click here for additional data file

Genes (19): AKR1B1 ANXA1 ARRB1 CDK8 CDS1 CLU CTH DRAM1 ECE1 EIF3A EPHB4 KCNC4 MAPK10 PGC PLAU SCNN1B TEX10 TNNT3 TUB
Column: j_jib-2023-0011_suppl_003.xlsx-M14-Gene
Caption: Supplementary Material Details  Click here for additional data file

Genes (18): AKT3 AMD1 B4GALT2 BIRC3 CD274 CDK13 DPP8 FGFR2 MAP3K9 MAPKAPK2 MARK3 MIF PPARA SOCS6 SQSTM1 TNFRSF12A TOLLIP XPC
Column: j_jib-2023-0011_suppl_003.xlsx-M15-Gene
Caption: Supplementary Material Details  Click here for additional data file

Genes (22): ACO1 ALDH3A2 ANPEP ATP7B CDC42BPA COMT DSP GART HSP90B1 MAPK1 MICU1 PDE6H PGD PIP4K2A PIP5K1C PRKAR2B SERPINB2 TH TLR7 TNNI2 VSIR WNT7A
Column: j_jib-2023-0011_suppl_003.xlsx-M16-Gene
Caption: Supplementary Material Details  Click here for additional data file

Genes (11): CBL CHRNE IFNAR2 IFNGR2 ITGA5 JAK1 PDE4A PPP1R18 PTPN6 SLCO2B1 TYK2
Column: j_jib-2023-0011_suppl_003.xlsx-M17-Gene
Caption: Supplementary Material Details  Click here for additional data file

Genes (15): ALOX5 BACH1 BCL6 CLK1 DAPK3 DYRK1A IRS2 KYAT1 MAP2K1 MAP3K2 OGA PPP3CC RAF1 SMAD4 UGCG
Column: j_jib-2023-0011_suppl_003.xlsx-M18-Gene
Caption: Supplementary Material Details  Click here for additional data file

Genes (10): ATXN1L CCND3 DDR1 HSPA5 HTT KCNF1 PIK3C2B PIM2 POLL PXN
Column: j_jib-2023-0011_suppl_003.xlsx-M19-Gene
Caption: Supplementary Material Details  Click here for additional data file

Genes (86): ABCC10 ABCG1 ACTB ACTR2 ACVRL1 AKT1S1 ATP7A B2M CDC37 CDK5 CHUK COQ2 CPT2 CTSO DCTD DFFB DTNBP1 EIF4G1 EPHB2 ERAP1 ERBB2 FAM177A1 FBXL17 FPGS GBA1 GP1BA GPT GSK3A HEMK2 HFE HSD11B2 HSPA1L IKBKE IKBKG IL2RB IL6ST IPO13 ITPA KEAP1 KRT19 LMNA LNPEP MAPK11 MAPK12 MKNK1 NCSTN NDUFAF1 NDUFAF3 NDUFB1 NT5E NUCB1 PCYT1A PCYT2 PDCD1LG2 PDE6D PIK3C3 PLCD3 PPP1CA PRKAG1 PROS1 PSEN2 PSENEN PSMA5 PSMB1 PSMB4 PSMB9 PSMD9 PSME3 RB1 REEP5 SACM1L SDF4 SGPL1 SLC2A5 SLC39A8 STK10 TEAD1 TGFBR2 TK2 TMSB10 TMX2 TOR1A TPMT TUBA1C TUBB6 VASP
Column: j_jib-2023-0011_suppl_003.xlsx-M2-Gene
Caption: Supplementary Material Details  Click here for additional data file

Genes (11): CLK4 FMO5 GAA JUNB PIK3CA PTCH1 PTGES RUNX1 SF3B1 STAT3 STK38L
Column: j_jib-2023-0011_suppl_003.xlsx-M20-Gene
Caption: Supplementary Material Details  Click here for additional data file

Genes (17): ADA AQP1 AXIN1 CACNA1C CHRM5 CSK GPR17 HSPG2 LPAR2 PDE10A PTH1R RALBP1 SIRT2 SOAT1 TCF7L2 TNFRSF1A VKORC1
Column: j_jib-2023-0011_suppl_003.xlsx-M21-Gene
Caption: Supplementary Material Details  Click here for additional data file

Genes (17): ADGRL3 ADRB1 CDK6 ITGB5 LRP2 MAP2K5 MAPK8 MBNL1 MET NAAA PDGFB PMP22 PNP PPP3CB RGS2 SERPINE1 SLC22A11
Column: j_jib-2023-0011_suppl_003.xlsx-M22-Gene
Caption: Supplementary Material Details  Click here for additional data file

Genes (11): GATA2 HSD3B1 LIFR LIPA NFE2 PACSIN2 PDIA2 PLEKHJ1 RET S100A4 SREBF1
Column: j_jib-2023-0011_suppl_003.xlsx-M23-Gene
Caption: Supplementary Material Details  Click here for additional data file

Genes (17): AKAP13 CAPG CDK7 CPT1A DUSP1 FGFR1 FOS GADD45A HSPA1A MITF PDE4D PLD1 PRCP PTGER4 RABEP1 ROCK1 S1PR2
Column: j_jib-2023-0011_suppl_003.xlsx-M24-Gene
Caption: Supplementary Material Details  Click here for additional data file

Genes (7): IPO9 MRM2 SF3B3 TMEM97 UMPS USP1 XRCC3
Column: j_jib-2023-0011_suppl_003.xlsx-M25-Gene
Caption: Supplementary Material Details  Click here for additional data file

Genes (10): ALDH2 ATP2C1 GCH1 GM2A KISS1R NCOA1 NF2 SLC29A3 SMARCB1 SRD5A3
Column: j_jib-2023-0011_suppl_003.xlsx-M26-Gene
Caption: Supplementary Material Details  Click here for additional data file

Genes (11): CASP7 COL6A1 COL6A2 HDAC7 MAPKAPK3 MYD88 PSME1 PSME2 STK17A TLE3 UBE2D1
Column: j_jib-2023-0011_suppl_003.xlsx-M27-Gene
Caption: Supplementary Material Details  Click here for additional data file

Genes (10): DPP9 FGFRL1 FKBP1A GAK IGF2R ITGAV PGF PGP PTK2B SPHK2
Column: j_jib-2023-0011_suppl_003.xlsx-M28-Gene
Caption: Supplementary Material Details  Click here for additional data file

Genes (8): BAP1 HDAC1 IFNAR1 NT5C PICK1 RPS6KB2 SIRT5 STK36
Column: j_jib-2023-0011_suppl_003.xlsx-M29-Gene
Caption: Supplementary Material Details  Click here for additional data file

Genes (98): ABCC5 ACAT1 ACP1 ALPL ANXA2 ANXA5 APEX1 ATIC CHRNA5 COXFA4 DCK DHFR DHODH DROSHA EIF4E ENOSF1 EWSR1 EZH2 FH FUS FXN HINT1 HMOX2 HNRNPH2 HRAS HSD17B10 HSP90AB1 HSPA8 ILKAP IPO7 IPO8 LGALS3 MAD1L1 MAPKAP1 METAP2 MGLL MT1E MT1H MT2A NDUFAB1 NDUFAF4 NDUFB10 NDUFB3 NDUFB6 NDUFB9 NDUFC2 NDUFS1 NDUFV1 NEK4 NME1 NUCLEOLIN NUDT15 ODC1 OGG1 PARG PBRM1 PKD2 PPA2 PPCDC PPIA PPID PRPF31 PRPS1 PSMA1 PSMA3 PSMA4 PSMB6 PSMC1 PSMC2 PSMC3 PSMC4 PSMC5 PSMC6 PSMD1 PSMD11 PSMD12 PSMD13 PSMD14 PSMD2 PSMD4 PSMD6 PSMD7 PTPA SAE1 SETD7 SIGMAR1 SLC29A1 SLC30A9 SMARCA2 SOD1 SRSF10 TARDBP TPM3 TUBA1B TUBB USP5 VDAC3 XRCC5
Column: j_jib-2023-0011_suppl_003.xlsx-M3-Gene
Caption: Supplementary Material Details  Click here for additional data file

Genes (12): ARNT CDH23 CDK16 CREB1 MLLT3 NR3C1 PER1 PLCG1 SLC29A4 SLC9A1 TNFRSF11A TRIT1
Column: j_jib-2023-0011_suppl_003.xlsx-M30-Gene
Caption: Supplementary Material Details  Click here for additional data file

Genes (6): DSE FLT1 HLA-E IFNGR1 PKN1 SPHK1
Column: j_jib-2023-0011_suppl_003.xlsx-M31-Gene
Caption: Supplementary Material Details  Click here for additional data file

Genes (13): CASP8 CBLB COL27A1 COL5A1 EPHB3 FGFR3 LAP3 MAP4K4 PADI1 PDE8A TFPI TGFBR3 VIPR1
Column: j_jib-2023-0011_suppl_003.xlsx-M33-Gene
Caption: Supplementary Material Details  Click here for additional data file

Genes (9): AKR1A1 GATA3 HMOX1 KLF5 MAPKAPK5 PIK3CB RIT1 SLC2A1 TSC22D3
Column: j_jib-2023-0011_suppl_003.xlsx-M34-Gene
Caption: Supplementary Material Details  Click here for additional data file

Genes (7): ATAD5 HNRNPC HSPA9 ILF3 OPRK1 PLK4 SLC19A3
Column: j_jib-2023-0011_suppl_003.xlsx-M35-Gene
Caption: Supplementary Material Details  Click here for additional data file

Genes (10): ABCC1 ADCY5 CALM1 DPYSL2 GPI LDHA NELFCD NPEPPS PGK1 VDAC1
Column: j_jib-2023-0011_suppl_003.xlsx-M37-Gene
Caption: Supplementary Material Details  Click here for additional data file

Genes (7): CCNB1 CEP72 DCBLD1 GGH RPSA SUMO2 YWHAE
Column: j_jib-2023-0011_suppl_003.xlsx-M38-Gene
Caption: Supplementary Material Details  Click here for additional data file

Genes (13): AKT1 CDH3 FES GGCX GRK4 HIF1A LMO2 LRRC15 MGAT4A MPI PECAM1 STMN1 TBC1D1
Column: j_jib-2023-0011_suppl_003.xlsx-M39-Gene
Caption: Supplementary Material Details  Click here for additional data file

Genes (75): ABCA1 ABHD6 ALPP ANGPT2 ARSB BCL2L2 BIRC2 CAMKK2 CBFB CD36 CFLAR CMTM8 COP1 CPOX CTNNBL1 CTSS EPHX1 ETS2 FKBP5 FZD1 FZD8 GALNT18 GDF15 GPBAR1 GSTP1 HDAC11 HNMT HSP90AA1 HTRA1 ITGB1 JUN KCNC3 LAMA3 MAP2K3 MAP3K13 MCL1 NDUFA1 NDUFA2 NDUFA6 NDUFA9 NDUFB11 NDUFB7 NDUFS4 NDUFS5 NDUFS7 NFKBIA NOS2 NUP50 PAK4 PDE7A PIGM PLA2G7 PMAIP1 PRLR PSMB3 PTK7 RHOB SEMA3C SENP8 SLC4A8 SLC6A4 SPECC1L SRI THBS1 TJP1 TNFAIP3 TOP2B TP53 TSG101 TUBA1A TXN2 UQCR10 XIAP YWHAG ZNF565
Column: j_jib-2023-0011_suppl_003.xlsx-M4-Gene
Caption: Supplementary Material Details  Click here for additional data file

Genes (6): ADAM17 CDA ERCC6 LTK MAP4K2 WNK1
Column: j_jib-2023-0011_suppl_003.xlsx-M40-Gene
Caption: Supplementary Material Details  Click here for additional data file

Genes (7): ARSA PLIN3 PSMB8 RARG SMOX SRP19 TAPBP
Column: j_jib-2023-0011_suppl_003.xlsx-M41-Gene
Caption: Supplementary Material Details  Click here for additional data file

Genes (7): FGFR4 KHSRP PDE4B PKM PPT1 PSPH SLC7A5
Column: j_jib-2023-0011_suppl_003.xlsx-M42-Gene
Caption: Supplementary Material Details  Click here for additional data file

Genes (10): ABI1 FHL2 KDM4C MYO9B NDUFS2 PTK2 RAC1 TAOK3 TNFSF4 TRAF3IP2
Column: j_jib-2023-0011_suppl_003.xlsx-M43-Gene
Caption: Supplementary Material Details  Click here for additional data file

Genes (5): CRISPLD2 EGLN1 GANAB GAPDH GRAMD1B
Column: j_jib-2023-0011_suppl_003.xlsx-M45-Gene
Caption: Supplementary Material Details  Click here for additional data file

Genes (9): ACLY MT-CO1 MT-CO2 MT-ND1 MT-ND2 MT-ND3 NPR1 NQO1 RARRES1
Column: j_jib-2023-0011_suppl_003.xlsx-M47-Gene
Caption: Supplementary Material Details  Click here for additional data file

Genes (76): AFG2A ALDH7A1 ALG10 ASPH AURKA AURKB BARD1 BIRC5 BLM BRCA1 CCNA2 CDC25A CDC25B CDC25C CDC7 CDK1 CDKN3 CHEK1 CIP2A CTSC DIAPH3 DNMT3B DTYMK E2F7 EXO1 FANCC FANCD2 FEN1 GLDC GMNN GPD2 HMGB1 HMMR HNRNPA1 HPRT1 HSPD1 ICMT IPO11 KIF11 LIG1 MAP2K6 MELK MSH2 NDUFA10 NDUFS6 NEK2 NPM1 PARP1 PBK PCNA PEBP1 PLK1 POLA1 POLA2 PPA1 PRKDC PSMB2 PSMC3IP PTMA RACGAP1 RAD54L RRM1 RRM2 RRP1B SLC19A1 SLC25A5 SMARCA4 TCF19 TK1 TOP2A TTK TYMS UBE2N UBE2T XPO1 YEATS4
Column: j_jib-2023-0011_suppl_003.xlsx-M5-Gene
Caption: Supplementary Material Details  Click here for additional data file

Genes (46): ABCC2 ABCC3 BAD BAZ2B BCAR1 CACNB1 CASP10 CCHCR1 CDK10 CDKN1A CGB5 CIC CLK2 COL4A5 CYBA DHX36 EGFL7 ETV4 FOSL1 FYN HDAC10 HPSE HSPB1 IMPDH1 ITGA2 LAMB3 LCAT LDLR MAPK9 MC1R MDM2 NCOA3 PHOSPHO1 PLAT PLD2 POLR2A PRKD2 PRNP QPRT REV3L ROR1 SFN SLC12A4 SLC6A9 STK16 TNFRSF10A
Column: j_jib-2023-0011_suppl_003.xlsx-M6-Gene
Caption: Supplementary Material Details  Click here for additional data file

Genes (42): AURKC BAG6 CCNK CLK3 CPT1B CRTC2 DCN EGLN3 ENG EP300 ERCC5 GALK1 GNAS GNRH1 GPC3 GPER1 HDAC6 HSF1 KMT2C KMT2E L3MBTL1 MAP2K7 MTRR NECTIN4 NR4A1 P4HA1 PGM1 PRKAB2 PRKD3 PTPN12 RELA RXRB SLC2A3 SP3 STAT6 TAB2 TAF1 TDP2 TFAP2A TPBG TSC1 VPS37A
Column: j_jib-2023-0011_suppl_003.xlsx-M7-Gene
Caption: Supplementary Material Details  Click here for additional data file

Genes (48): ADAMTS1 BCL2L11 CA2 CDK19 CISH COL4A1 CSF1R DNMT3A DNPEP EDNRB EIF4H EPAS1 FN1 FOLR1 FOXO1 GRK5 HPGD HUS1 IGFBP3 IL1R1 IRAK4 KAT5 LIMK1 MAPK3 MED19 MMP12 PLA2G10 PMM2 PORCN PRDX5 PSMB10 PSMD8 RARA RYR1 SERPING1 SLC22A4 SMAD7 SMPD1 SRC STAT5A STAT5B STX11 TAGLN TGFB2 TXNDC11 TYMP VAC14 ZNF211
Column: j_jib-2023-0011_suppl_003.xlsx-M8-Gene
Caption: Supplementary Material Details  Click here for additional data file

Genes (39): ADCY1 ADRA2C AK2 ASXL1 BRAF BSG CAMK2G CBX1 CLCN3 CRKL CTNNB1 DLG5 GABPA GNA13 IDS ITGA2B ITPR1 MAP3K1 MAPK14 MARK1 MARK4 MDM4 NEDD4 NFIB OAT PAPOLA PERP PMEL PRKCH PRKX RGMA RPS19 SAP130 SLC15A2 SMN1 STAG2 TACR1 UBA2 VHL
Column: j_jib-2023-0011_suppl_003.xlsx-M9-Gene
Caption: Supplementary Material Details  Click here for additional data file

Paper: PMC10777358
